Paper: PMC7772412
Source: Rummagene, which extracts columns of genes from supplementary tables. Genes are given as human symbols even where the study used another organism, and not in the table's order.

Column: Table_9.XLS-CK_HC_Sym_GenName-Unnamed_1
Caption: HC, with 18 upregulated and 12 downregulated in CK group compared with HC group (**Supplementary Table 9**)  Click here for additional data file
Genes (17): PSAP, RPLP2, SRGN, THBS1, SPARCL1, PLTP, WDR18, LCP1, CPN2, SORBS3, LAMB1, AZGP1, TF, F13B, CPN1, PCOLCE, CD44

Column: Table_10.XLS-p_0_05-Unnamed_1
Caption: In total, 85 metabolites and 53 annotated proteins were subjected to Pearson correlation analysis (**Supplementary Table 10**)  Click here for additional data file
Genes (42): PCOLCE, CD14, WDR18, BTD, LCP1, EEF1A1, FBLN1, CPN2, AGT, CPN1, RPLP2, WASHC4, ORM1, ITIH3, INTS6, PSAP, LAMB1, CD44, F13B, SYNE2, PDIA2, CCDC63, EXOC4, TF, THBS1, SERPINA6, IGFBP2, TTBK1, ITIH2, PLTP, SPARCL1, SACK1G, SORBS3, FN1, CFP, ALDOA, CHST9, SRGN, AZGP1, APOA4, ULK1, ADAMTS13

Column: Table_7.XLS-Table_S6_CK_PCK_DAPs-Unnamed_1
Caption: 0.05, of which 16 were upregulated and 21 were downregulated in the CK group (**Supplementary Table 7**)  Click here for additional data file
Genes (26): IGFBP2, BTD, SERPINA6, TTBK1, FBLN1, ULK1, CHST9, CCDC63, APOA4, INTS6, SYNE2, ALDOA, EEF1A1, CFP, ORM1, FN1, ITIH3, LAMB1, ADAMTS13, CD14, AGT, EXOC4, PDIA2, ITIH2, WASHC4, SACK1G

Column: Table_8.XLS-Table_S8_Differentially_abunda-Unnamed_1
Caption: significantly lower relative concentration proteins in the HC group when compared with PHC group (**Supplementary Table 8**)  Click here for additional data file
Genes (21): SACK1G, SPARCL1, APOB, ENPP2, CKM, SERPINA6, ATRN, BRD9, APOF, APOA2, ECM1, RBP4, FGB, INTS6, ADAMTS13, CFP, FBLN1, ABCA4, PCYOX1, CRP, PGLYRP1
